Paper: PMC9863412
Gene lists read by software from the paper's tables and supplementary files (Rummagene). Names were converted to human gene symbols, whatever the organism studied; row order is not kept.

Column: pharmaceuticals-16-00066.nxml--Gene
Caption: the mRNA expression levels of the target genes. The primers used are listed in **Table 4**  Primer sequences for RT-qPCR of target genesFGFR2FGFR3IL8NF-kBSTAT3Vimentinβ-actin
Genes (5): NFKB1, FGFR3, CXCL8, STAT3, FGFR2
